Source: Rummagene, which extracts columns of genes from supplementary tables. Genes are given as human symbols even where the study used another organism, and not in the table's order.

Genes (22): BTNL2, CD276, CD40, CD48, CD58, CD70, HHLA2, ICOSLG, NECTIN2, NECTIN3, PDCD1LG2, PVR, SEMA4A, SLAMF1, TIMD4, TNFRSF14, TNFSF14, TNFSF15, TNFSF18, TNFSF8, VSIR, VTCN1
Column: v1.xml-Table_1-Gene_name; v1.xml-Table_6-Cell_type; v1.xml-Table_7-Cell_type

Genes (28): BTNL2, CD274, CD276, CD40, CD48, CD58, CD70, CD80, CD86, HHLA2, ICOSLG, IL2RB, LGALS9, NECTIN3, PDCD1LG2, PVR, SEMA4A, SLAMF1, TIMD4, TNFRSF14, TNFSF14, TNFSF15, TNFSF18, TNFSF4, TNFSF8, TNFSF9, VSIR, VTCN1
Column: v1.xml-Table_1-Gene_ID

Genes (16): CD2, CD226, CD27, CD28, CD40LG, HAVCR2, ICOS, MT-ND1, NDP, SLAMF1, TMIGD2, TNFRSF14, TNFRSF18, TNFRSF25, TNFRSF4, TNFRSF8
Column: v1.xml-Table_1-Binding_receptors_on_T_cell_membrane

Genes (21): CD276, CD40, CD48, CD58, CD70, HHLA2, ICOSLG, NECTIN2, NECTIN3, PDCD1LG2, PVR, SEMA4A, SLAMF1, TIMD4, TNFRSF14, TNFSF14, TNFSF15, TNFSF18, TNFSF8, VSIR, VTCN1
Column: v1.xml-Table_2-Gene; v1.xml-Table_3-Tumor

Genes (21): BTNL2, CD276, CD40, CD48, CD58, CD70, ICOSLG, NECTIN2, NECTIN3, PDCD1LG2, PVR, SEMA4A, SLAMF1, TIMD4, TNFRSF14, TNFSF14, TNFSF15, TNFSF18, TNFSF8, VSIR, VTCN1
Column: v1.xml-Table_4-Mouse_tissues

Genes (11): BTNL2, CD276, CD48, CD58, HHLA2, NECTIN3, PDCD1LG2, TIMD4, TNFSF14, VSIR, VTCN1
Column: v1.xml-Table_8-Gene; v1.xml-Table_8-Gene_ID

Paper: PMC6309335
